Paper: PMC11903261 (part 2 of 2)
Source: Rummagene, which extracts columns of genes from supplementary tables. Genes are given as human symbols even where the study used another organism, and not in the table's order.

Column: Table3.xlsx-yellow-ID
Genes (736): NUBP2, MEFV, SLC2A2, ZNF576, NDUFA3, TREML2, KCNS3, DNMT3A, LIAS, TAPBPL, SPAG8, CYP4F3, H1-5, TRIM23, IFIT1, GIMAP6, EIF2B2, BID, BHLHE41, HTR2C, GNG7, CYBRD1, TGFBR1, MEST, VRK1, CCDC121, ARPC1A, TPSAB1, OSGEPL1, GDE1, HLF, BRINP3, RPA3, NUBPL, SPA17, B4GAT1, PAX6, SLC9D1, MYH13, OXR1, LIG3, NDUFA7, CBR3, KAZALD1, MYLIP, NOL3, CAVIN3, MPHOSPH10, NDUFA8, TMEM187, HEMK2, THAP1, PTPN22, SLCO5A1, FERMT1, GSTM4, CENPX, TST, CBX7, SYNGR1, ITM2C, CLIC3, KCNQ2, PF4V1, WDR48, IL4, PLCD1, CDKN2AIP, ATP6V0B, COG4, H4C11, TBCE, TRPC5, ZNF230, ATP6V1E1, GK2, RALYL, SERHL2, SIGIRR, GPR45, SPANXB1, PAAF1, MSRB1, MSI1, CRHBP, UQCR10, QPRT, ZNF112, IL13RA2, ZNF141, ASTN2, SOCS6, NUDT2, CYFIP2, ZDHHC4, ABHD14A, DGKG, PGGT1B, TMEM230, SC5D, THAP9, OMD, BST2, GLRX5, KDM8, ETFB, PDLIM2, BCAR3, DDA1, ZKSCAN4, PARL, KCNJ3, AKIP1, GUCY2C, EPYC, EPHA7, IGF2BP3, FCGR2B, TBC1D19, PDHB, EMC9, POT1, IFT52, HOXA10, PKD2L1, ZNF345, TUSC3, FGB, SENP7, FCAR, TMEM106C, RAD51AP1, HDAC9, CYP27A1, TCEA2, TLE6, CLN6, GIMAP4, SPINK2, DUS4L, TSHZ2, ZNF668, SLC25A23, LRRC23, CAPN7, UBL3, RABGAP1L, FNDC11, MYOM2, ZNHIT1, NME5, TMEM80, GPAA1, SAMSN1, DDT, IL18, PTPRN2, SLC16A2, ROM1, PFDN4, PIGV, SYNC, QPCT, BST1, DHPS, FCER1A, CLEC10A, ELOVL4, SLC27A6, E2F6, FANCF, MSH2, SAYSD1, SAMD9, CD300A, LRP3, PCNA, TRIM68, CFH, TDO2, CD1C, FAM117A, RPH3AL, RNF113A, TACO1, FADD, UCP1, PECR, SLC5A3, SNAP29, ZNF415, ZFYVE21, PDYN, SSNA1, UST, FGGY, ORC1, CBY1, WDHD1, ZNF155, DHFR, ZNF177, CSTF1, CDH13, POLR2I, HOXA9, COPZ2, GPR25, TOR1B, GPM6A, ZNF426, APOBEC3C, NOSIP, DKK2, ABHD6, FYCO1, GBA3, DIO1, HOXA1, NEMP1, HAAO, ASTE1, MKRN2, AIM2, AVPR1B, LOC728392, EFNA4, TFAP2A, P2RY10, GCNT1, NPR3, MTMR11, DNAL4, PLEKHJ1, HIGD2A, H2AC15, UGT2B4, SCRN3, SAXO6, MRPL35, PHOX2A, TLR1, FBXL15, SMARCAL1, ZNF529, ZNF223, EPHX2, SPIN2A, TRHDE, RRAGB, CDKN2A, GTF2E1, B3GALT4, GSTM3, KERA, LIMCH1, CDKN1C, CCDC170, ITM2A, LIPT1, MREG, ATP5IF1, MINDY2, SLC25A40, LRRTM4, OXCT1, LAMC3, PDCD1LG2, ZNF232, NDUFAF3, ALDH5A1, PON2, LRP1B, GPR18, FZD2, BEND5, ICAM3, FBLN5, CRYZ, SPATA7, SNX7, TRAPPC4, LRRC20, MRPS16, CDKL3, PCYOX1, AKR1C3, FAM149A, NAP1L3, PCDHB6, RAB23, HDHD3, POLR2L, YIPF3, JMJD4, ST8SIA1, OSBPL11, REPS2, HPD, PEPD, OAS2, CLCN4, TRMT1L, IRX5, LYRM9, MYNN, PGRMC1, DGKI, CALML4, UNC5C, FDPS, FDXR, TK1, AKTIP, PRR5L, MEIS1, RWDD2A, NDUFB7, FGFR3, VILL, PTK6, SETD4, AGBL3, CCR2, B3GALNT1, MAB21L1, SEC23A, SCUBE2, CALCB, ZNF134, STMN2, PTGDR, SLC4A10, RPUSD2, AAMDC, LIN37, CTSC, COQ2, PDE6B, FGF14, PIK3R4, NTHL1, RPE65, DCTPP1, ZNF23, AGGF1, PDZRN4, SNX11, PURG, STK16, OARD1, DPM3, PPCDC, AOC1, TMEM156, PCTP, GRM1, IFT74, SSR4, ANK1, AGA, FRK, PUDP, CENPI, CLCN2, CDC50B, RANBP1, RAD51B, HNMT, ACO2, MX1, CUX2, CD320, ARL1, KLK15, FAM149B1, IGFBP2, IRAG2, CLPP, SLC25A14, NQO1, KRT14, WNT5B, CLUL1, ID3, ZNF606, UCHL3, HERC4, TTLL1, GDF10, FAM131B, RBX1, PDE6D, PSMB10, ADPRM, MFAP4, STN1, CD1E, MTHFS, MRPL48, AIDA, DHRS7B, SH2D1A, SERPINI1, CBR1, BRF2, ZNF552, EAF2, SELL, NME3, PIN1, ZNRD2, PLGRKT, RND2, PRMT7, ZNF74, ARHGAP12, ZNF175, PDGFRL, LGI1, PWWP3A, PSMB9, RPGRIP1L, B9D1, PIGF, SLC30A4, SELENOW, RFC4, FPGT, BEX3, HMX1, ROPN1B, PPP2R2D, ASPHD1, PIGN, DOK4, GPC5, INSIG2, NUDT9, CCRL2, PADI4, COX11, ZNF184, EFEMP2, MSTN, TEFM, JCHAIN, HPGDS, BTN3A2, PCCB, RNF170, CRBN, TNFRSF21, DOK5, FLG, ZSCAN26, NVL, IL16, FAM124B, PDGFC, LPAR6, AP4M1, TCTA, SFT2D2, RMDN1, LRFN4, NXPH3, ARL2, GEMIN6, DET1, FMO3, ETAA1, ZNF222, STARD5, GET1, WNT3, CMAS, CRELD1, NCOR2, MGMT, RTL8A, ANGPT1, SMIM7, CYP39A1, ERMAP, ZC4H2, DDAH2, SERGEF, TOR1AIP1, APEH, MIPEP, CD2, NAT1, CES1, RGS3, ZNF32, NUDT18, FKBPL, IGSF3, SMYD3, PNPLA4, IL11RA, PDE1A, MAL, ACOX2, LTC4S, GMPR, ZNF302, AMDHD2, SLC31A2, HEY2, MBNL2, TPSB2, SNAP23, CASP1, TRAF3IP3, ZFP64, PIGC, FAM168A, PEX2, COLEC12, PIK3IP1, HIRIP3, RMI1, CCDC102B, ADAMDEC1, ZNHIT2, PPP1R3C, PPIH, ZNF747, MDK, DEPTOR, CIAO3, PMM1, TMEM140, TUSC2, DTYMK, NAP1L2, EPHA3, GPATCH1, TSPAN7, PDK3, ADCK2, MDFIC, GZMA, SIGLEC6, PRR3, OXLD1, NPY1R, SPDL1, CIITA, SEMA3D, MTMR7, ASF1A, TNFRSF11B, CAVIN2, ZBED8, LOX, SUSD5, ZNF821, CD58, LRRC42, OR1E1, GOT1, AGBL5, SLC12A1, MRPL16, N4BP2L1, DNAJC10, USP39, PPM1H, REEP4, SNCAIP, PPP1R16B, SLC18A2, TEX13A, DLG2, CDH1, NR0B2, SIL1, DHRS1, USP46, SLC35A5, ERG28, FBXL2, XRCC4, YJU2, UBL5, CDH2, UBL4A, GLRB, NDUFA1, BLVRA, WDCP, LHPP, SSBP2, GZMM, OAZ3, CORO1B, ZNF322, NKG7, GULP1, SGCB, SHCBP1L, SEL1L3, DALRD3, ACOT13, SNX17, SPATA1, LGALS2, SMARCD2, LCK, MGAT4C, GGPS1, TTC12, TEX264, THYN1, CD3D, NPTX2, SNX2, RSPH6A, CARHSP1, CEP192, CASK, PYGM, TMEM242, NUP43, CAT, BRINP1, TMEM186, ZMYM6, PLAG1, PRDX4, TMEM50B, MOCS2, POGLUT2, BTN3A3, TAS2R13, ZBTB3, CKLF, TXNDC15, ABT1, EFEMP1, ZNF813, ORC3, TMEM14A, HTR2A, ABHD8, GSTA4, PRKACB, THNSL1, C1GALT1C1, DNPH1, DPYS, CEP63, STAP1, GRIK2, ST6GALNAC5, MCF2L2, RNF41, DPF2, F2RL1, GGH, NMD3, HTR2B, ZNF85, TLR3, NSL1, CACNA2D3, CFAP20, HSPB1, NTF3, STS, MBL2, BBS9, TZMP1, IGK, VTN, VPS33A, ZFP2, MYBL1, IFI27, EXT2, CDIPT, TIMM44, ELL3, DSPP, ADRB2, RTP4, HSD11B2, CD48, DNAJC28, RAB40B, CRNKL1, ACP1, TWSG1, SNUPN, GPN1, FCGR2C, ZKSCAN7, SIX1, KIT, ACD, LRRN3, UROS, CERS4, RPL39L, PDE4DIP, POU2AF1, SETBP1, MS4A2, SAC3D1, RORB, GOLPH3L, ADD3, POLR3K, FRS2, RAB27B, MAB21L2, ANGPTL8, NCBP1, CHRNB1, MNS1, BCL7C, ADGRE1, RBP3, IL12RB2, CAB39L, CPA3, MRPS33, SIRT4, ZNF557, LZTFL1, PINLYP, NQO2, KLRC4

Column: Table3.xlsx-red-ID
Genes (668): NFIL3, SNRPA1, SCML1, TAP2, MOCS1, IL15RA, ASNS, CAMK2N1, PRKAA1, AHCTF1, PFAS, NR4A3, TTBK2, SRSF7, TUBB2A, MYCBP2, FASN, DUOX2, PDZRN3, SLC6A3, RGS2, MUC13, KDM3A, SLCO4A1, ETS1, ADAMTS9, SPRY1, PEX5, RND3, NTSR1, SMAD1, SLC7A1, HNRNPM, ODF2, FADS1, MAP3K8, ABLIM1, GNAT2, PTPRK, SLC3A2, ZFAND5, PIK3R3, AGO2, BATF3, SDC4, S100A5, ADCY3, MAPK8, FNDC4, ARID5B, TGFBR3, SLC52A2, SOCS1, HSPBP1, CDV3, GDNF, CNR1, CCDC69, TNS2, IKZF4, PNPLA2, FOSB, CD163, DIPK2B, TPBG, SERTAD2, KLF4, DEFA6, SPRY4, WDR59, NXF1, GNE, RPGR, ZC3H15, LMTK1, RBPMS, GTPBP4, CD93, NR5A2, WDR43, ALPG, MKNK2, SPMAP2, LTF, AASS, FOSL1, EMP1, SLC39A14, POU2F1, TOB1, SERPINE1, DNAH2, BCL2L11, ATP6V0A2, P2RY2, ZMYM5, GPRC5B, C6, TCL1B, HIC2, FOXF1, GUCA2B, DNA2, SLC16A7, PPARGC1A, CYLD, PGS1, KLHL24, HSD17B2, TNFSF9, NEDD9, C8G, QSER1, BCLAF1, ALOX15B, NPPA, FOSL2, UAP1, PHGDH, FAM110B, NKX3-1, SCN3A, PMAIP1, ATAD3A, NOS3, FOXO4, DCBLD2, H3-3B, NOC4L, FOXC2, CDK5R1, GLUL, MT1F, ZFP36L1, SMAD7, PIM1, ZNF331, SOX13, KLF5, MRC1, MAT2A, RORA, UTY, THSD7A, ABLIM3, ESF1, ATR, ALAS2, TDG, CASKIN2, ABCA5, TRAF4, SPSB1, TGIF1, MTSS1, PPIF, THBD, ELOVL5, HNRNPAB, ACTN1, FLT1, SCO2, IER3, IGF1R, AUP1, FHOD3, PFKFB3, HIP1R, ETS2, MT1G, PLIN2, SFTPB, ADM, NPAS2, ATXN7, CLDN5, SMC5, ITPR3, RHOQ, EIF1AY, BATF, SNAI1, PUS7, CHSY1, DIAPH2, DPYSL4, TEAD1, AK4, BHLHE40, FOXO1, CRISPLD2, PIP5K1A, HIF3A, EREG, SCRN1, ITPKC, SLC9A8, ORC2, RND1, ELL2, FSTL3, PHC2, HS3ST2, KCTD20, KLF2, TULP2, SLC5A6, SOX9, CD83, SGK1, BTG1, ABCF2, INTS6, ITGA5, PRG2, TMX4, NLGN4Y, MLXIPL, PALM2AKAP2, HNRNPF, NPC1, AKIRIN1, SELE, LONRF3, VEGFD, GCH1, DNAJB1, TMEM70, INSR, PPAN, DDX54, FKBP5, ZC3H12A, AKR1C1, PDE4B, RAD54L, PKD2L2, PDK4, HLA-DRB4, EOGT, CD177, TSSK1B, EIF1, STC1, GLRX, EIF5B, CDKL2, DUSP1, DDX3Y, IL1R2, OSMR, HAS1, MCF2L, POLR1D, IL1B, CD69, SLC15A1, CDADC1, UCP3, ADGRF5, SNAPC1, H4C2, TIPARP, DNAJA1, UPP1, CXCL1, GADD45B, ERO1B, NFATC4, MICALL1, SMC3, SH3BP5, FOXO3B, TBX4, ANGPTL4, ZNF395, SUN2, EHBP1, BMAL1, TSKU, KLHL29, ARHGAP44, BZW1, GTF2IRD1, BCL6, HSP90AA1, ATF6, SOCS3, KLF9, GJA4, ZFP36L2, NXT1, BACH1, BAIAP3, BAG3, PIGA, CCNL1, APOLD1, MYO7A, PRDM12, ADGRG1, SLC43A3, S100A1, IL6, CLMN, LIN7A, ANGPTL7, FNDC3B, XRCC6, LDLR, WEE1, MOCOS, PLPP3, TEKT2, NR4A2, MAP3K20, ZDHHC13, SPHK1, RRP12, AXIN1, GPR4, CHD1, HES1, STAT3, MCL1, AACS, CXCL2, ZBTB16, CALCA, ETV6, SOD2, SRF, MRPS12, SLTM, RGS16, EIF4A3, CHD7, FBXW4, CXCL3, ZFR, ENDOU, PGF, PELP1, KLF11, NR4A1, SLC25A28, GBE1, IL10, PUS1, NEUROG3, DUSP10, PKP4, ARC, FAT2, FZD4, EFNA2, SLC19A2, CTPS1, ABTB2, ITGA8, PSTPIP2, AREG, CEBPD, DUSP8, TOE1, BMP2, SLC2A3, CATSPERH, DES, APOB, CDC37L1, COL4A5, ZFHX3, ICAM1, JUND, SAT1, SPEN, ELK4, EDNRB, OGFRL1, PTPRU, TOB2, ATP1A1, MARK4, HKDC1, ADRA2A, DUSP4, CDC42EP1, PLA2G2E, HSPB6, RGPD5, MTMR12, PDE4D, ZNF24, EPHA2, S100P, SPRED2, STXBP1, NETO2, LAMB1, NES, ZCCHC2, WBP11, PNP, PPP1R15A, LSG1, KLF6, CYP17A1, CEBPZ, SORBS1, PTGER2, PARD3, UGCG, RHOB, TEAD3, ADAMTS5, CXCL8, CDC42EP4, WARS1, ADAMTS1, USP2, RC3H1, LIF, ST6GALNAC4, SBNO2, TACR1, KDM6B, CLIP1, NID1, BDKRB2, BCL3, IL6ST, JUNB, CCN1, GABARAPL1, MT3, NCDN, ACVR2B, SLC13A4, RRAD, VEGFA, DAAM2, TLE2, BCL2L1, PER1, CDH15, C1QTNF1, GPR183, PPRC1, PELI1, IL36R, CCL20, SNCB, CCL3, TFRC, HNRNPL, ZBTB43, USP9Y, TRIB1, FERMT2, PCDH1, INHBB, CCL16, SEMA6A, NAT10, GADD45A, PTPRG, SLC7A5, ADCY2, JUN, SIK1, STK24, COL5A3, MYO5C, FAM222B, RPS4Y1, CCL8, MINDY3, PPP4R3A, DNAJB14, ATP2B1, COA7, SLC7A9, NNMT, SLC1A1, NOP2, PIK3R1, FAM110D, RALA, ZHX2, OR2J3, USP36, ARL4A, DDX24, HGFAC, RCVRN, THBS1, ANXA13, FGF8, H3C1, SRPX2, GPR15, NT5C2, LIMK2, ZNF385D, TUBB3, NOVA1, CLCF1, DUSP2, HIPK3, IRAK3, ZFP36, CITED2, MYC, SCD, TRMT61A, C5AR1, FLT4, FCRL2, BTG2, SMTN, SVEP1, ACACB, CDC42, NOC2L, ZNF471, LMX1B, YTHDC1, DDX21, FOXC1, RASIP1, SPRY2, CYP26B1, IRS1, GNAO1, ID2, LRRC32, TUBB4B, PES1, CCL4, XPNPEP2, DAZAP1, SEC24A, KLK12, BMP6, HTR6, NRIP1, MCAM, CDC7, MUC1, H1-1, NUP58, TUBB6, STBD1, PXDC1, FOXO3, TNFRSF10D, MT1M, TCIM, TNFAIP3, KCNK3, CAPN15, CBLB, OVOL1, PTP4A1, ANKRD28, GRINA, ARHGAP10, NPR1, EGR3, NAMPT, LAMA3, PHKA1, CELF2, NDRG1, PLEKHG3, OLFM1, LONRF1, SRSF6, TSC22D2, SNAI2, ATF3, FAM107A, CHST1, HNRNPA1, KDM5D, URGCP, PPP1R12A, TBX6, TFAM, ARL4C, SLC1A5, NSMF, PSG7, DYRK3, CH25H, REST, MAP1B, VPS16, RLF, PGAP1, PTBP2, USP12, SASH1, RBM28, AFF4, RGCC, SLC6A8, MAFF, ESPN, ABL2, IL1A, NR2F2, RRS1, IL1R1, PNRC1, RHOBTB3, PHLDA1, FCF1, MUSK, WASF3, TARS1, TMEM8B, TRAF3IP2, MSX1, PTGS2, DEPP1, TRPV1, EFHD1, EDRF1, IER5, SYCP2, TCF7L2, MAPKAPK2, SAV1, IRS2, ARHGAP29, BEGAIN, ELF1, IHH, NPBWR2, MTHFD2, SAA4, TWIST1, GPC1, PFKFB1, RAB20, AP1AR, HSPH1, FADS3, TRA2B, SYNE2, EGR1, INSL6, GPRC5A, DNTTIP2, ANPEP, CGA, ARHGAP26, RGS1, CDKN1A, SLC2A14, CEBPB, STC2, ADGRL4, GEM, PRRX2, DUSP5

Column: Table4.xlsx-Sheet1-Table_S4_Results_of_three_machine_learning_identification_Hub_genes; Table4.xlsx-Sheet1-Unnamed_3
Genes (8): TREM2, CX3CR1, NCF1, PTGS2, LIPA, PHACTR1, CEBPB, UCP2

Column: Table4.xlsx-Sheet1-Unnamed_7
Genes (9): UCP2, LIPA, CEBPB, ID1, PHACTR1, CX3CR1, TREM2, PTGS2, NCF1

Column: Table4.xlsx-Sheet1-Unnamed_10
Genes (6): CEBPB, CX3CR1, UCP2, LIPA, PHACTR1, NCF1

Column: Table4.xlsx-Sheet1-Unnamed_11
Genes (7): PHACTR1, UCP2, CEBPB, PTGS2, CX3CR1, TREM2, LIPA

Column: Table4.xlsx-Sheet1-Unnamed_12
Genes (6): CX3CR1, PTGS2, UCP2, CEBPB, TREM2, PHACTR1
